Gene lists read by software from the paper's tables and supplementary files (Rummagene). Names were converted to human gene symbols, whatever the organism studied; row order is not kept.

Genes (9): DNAH11, DNAH5, DNAI1, MKS1, OFD1, PKD1, PKHD1, RPGR, TMEM67
Column: jcb1800017.nxml--Gene
Caption: and physiology, it is not surprising that defects in cilia cause multiple human diseases (**Table I**)  Human ciliary disease genes and their cell biological functionsPKD1PKHD1DNAH5DNAI1BBS1-12Cep290MKS1MKS3OFD1NPHP1-5RPGRDNAH11

Paper: PMC2213625
